Paper: PMC5716429
Source: Rummagene, which extracts columns of genes from supplementary tables. Genes are given as human symbols even where the study used another organism, and not in the table's order.

Column: ijmm-40-06-1829.nxml--Target_of_lncRNA
Caption: due to individual differences or other reasons, two were inconsistent with the sequencing results (**Table IV**)  Validation of sequencing results by RT-qPCRENSG00000188536ENSG00000206172ENSG00000225282ENSG00000175147ENSG00000237988ENSG00002225282ENSG00000008517ENSG00000077080ENSG00000244734ENSG00000196361ENSG00000197414ENSG00000171346ENSG00000253418ENSG00000262516ENSG00000118231ENSG00000146166ENSG00000100122ENSG00000135517ENSG00000196431ENSG00000122986ENSG00000233797ENSG00000106868ENSG00000082515ENSG00000138376ENSG00000105325ENSG00000136158ENSG00000186314ENSG00000134258ENSG00000213949ENSG00000182218
Genes (23): SUSD1, OR2I1, ELAVL3, SPRY2, HBA2, HBB, PRELID2, FZR1, ITGA1, LGSN, CRYBA4, ACTL6B, HHIPL1, VTCN1, KRT15, CRYBB1, CRYGD, HBA1, MIP, HVCN1, IL32, MRPL22, BARD1
